Paper: PMC13611716
Source: Rummagene, which extracts columns of genes from supplementary tables. Genes are given as human symbols even where the study used another organism, and not in the table's order.

Column: v1.xml-Table_7-ID
Genes (8): KIF18B, CENPA, PIMREG, KIF4A, SKA1, CENPM, NEK2, BUB1

Column: v1.xml-Table_8-ID
Genes (12): FOSB, DUSP2, EGR3, SIK1, EGR1, EGR2, NR4A3, ZFP36, FOS, NR4A2, NR4A1, PTGS2

Column: v1.xml-Table_9-ID
Genes (11): ASS1, BCAT1, SLC7A1, PSAT1, CBS, PHGDH, CHAC1, ASNS, TRIB3, MTHFD2, PYCR1
